Paper: PMC9710294
Source: Rummagene, which extracts columns of genes from supplementary tables. Genes are given as human symbols even where the study used another organism, and not in the table's order.

Column: AMS-18-6-109746.nxml--Variable
Caption: 12 target genes were independent prognostic risk factors according to univariate COX regression analysis (**Table III**)  Univariate COX regression analysis of TUG1 and its target genesHRTUG1VGLL4HMGN4PEA15ENAHSWAP70MCM6PIGCNCAPGRACGAP1HMGB2NAP1L1GLS
Genes (14): HMGB2, NAP1L1, MCM6, PIGC, SWAP70, TUG1, RACGAP1, PEA15, ENAH, VGLL4, GLS, HMGN4, HR, NCAPG
